Paper: PMC9604119
Gene lists read by software from the paper's tables and supplementary files (Rummagene). Names were converted to human gene symbols, whatever the organism studied; row order is not kept.

Column: ijms-23-12327.nxml--CSC_Markers
Caption: These well-known and newly identified surface markers and associated signaling pathways are summarized in **Table 1**  Surface markers of hepatic CSCsCD133CD44EpCAMCD90CD13CD24CD47CD54/ICAM1LGR5OV6CD34Calcium channel α2δ1 subunitDLK1mCD73CD206
Genes (11): LGR5 DLK1 MRC1 NT5E THY1 CD47 CD24 CD44 PROM1 ANPEP CD34
